Source: Rummagene, which extracts columns of genes from supplementary tables. Genes are given as human symbols even where the study used another organism, and not in the table's order.

Genes (5): HSPH1, HSPD1, HSPA1A, HSPA5, HSPA8
Column: fcell-09-648463.nxml--HSP_class
Caption: Broome, 1999; Neuer et al., 2000; Zuo et al., 2014; Peng et al., 2017 (**Table 1**)  Role of HSP in pregnancyHSP27HSP40HSP60HSP70HSC70GRP78HSP90HSP105

Paper: PMC8116900
